Gene lists read by software from the paper's tables and supplementary files (Rummagene). Names were converted to human gene symbols, whatever the organism studied; row order is not kept.

Genes (5): ADAMTS6, CCNB1, PTTG1, CENPE, AURKB
Column: fendo-09-00706.nxml--Genes
Caption: control of cell morphology (12 genes), control of cellular movement (32 genes), and development (3**5**)  Major functions of genes deregulated by a factor of two between male and female lactotroph tumorsBHLHE41CDK8CHL1CTAG2ENC1ERBINETS2EXT1EZRFGF13FOXA1FOXQ1GADD45GISL1KDM5DLTBP1MYH7NMUOBSCNPITX1PPIDPTGS1PTPRZ1ROBO1SLC12A4SLC2A11SLC6A8SNCBSOSTDC1STAP2TSPAN8VEGFD

Genes (32): EZR, MYH7, CHL1, FGF13, ERBIN, VEGFD, PTGS1, STAP2, ROBO1, PPID, CTAG2, TSPAN8, PTPRZ1, KDM5D, FOXA1, ENC1, OBSCN, SLC6A8, ETS2, EXT1, SLC12A4, ISL1, NMU, SNCB, GADD45G, LTBP1, PITX1, SOSTDC1, FOXQ1, SLC2A11, CDK8, BHLHE41
Column: fendo-09-00706.nxml--Symbol; fendo-09-00706.nxml--Symbol_1

Genes (124): ADGRB2, VEGFD, TTK, FGF13, PITX1, ITGAD, KIFC2, ZFY, CELA2B, OPA3, PLA2G2F, GPR157, TMEM35A, GALNT7, ETS2, KDM5D, USP9Y, FSIP2, LTBP1, BHLHE41, FAM110B, SKIDA1, ISL1, PDLIM7, CHL1, GULP1, HYCC1, CRB3, FUT1, FKBP8, EFHC1, FRMPD4, APOC2, EXT1, EPS8L2, SLC1A4, TC2N, DPAGT1, NAV1, PDYN, SLC6A8, SH2D2A, ZNF177, NRIP3, IRF6, LUZP2, PPID, FOXQ1, CACNA1H, RELL2, MTRF1, SRD5A2, CABP2, TMC4, ADAMDEC1, CDC42EP4, MATK, GADD45G, OBSCN, EPHB1, IGSF10, GABRG1, DDX3Y, PEX5L, TDRD3, STRIP2, SPMIP6, RPS4Y2, SYTL1, NLGN4Y, PFN4, ERBIN, RASEF, PTPRZ1, TMEM220, EIF1AY, SMCO3, CYP4X1, SLC12A4, TSPAN8, PDLIM5, CHST2, SLC44A4, GTF2IRD1, IGSF8, STAP2, SIGIRR, AGBL5, CTAG2, AK4, RPS4Y1, RAP2B, TM4SF5, TMEM18, HPR, CRAT, ROBO1, ZBTB10, SNCB, EZR, LUC7L2, KCNK3, IFT54, SLC2A11, ACOX2, SOSTDC1, UGT1A3, SLC4A10, SLC8A2, SPINT1, RTN2, PTGS1, CDK8, FOXA1, ENC1, NMU, MYH7, PDE2A, PPP1R14C, HOMER1, ARHGDIG, HOXA6, PKP3, NATD1
Column: Table_1.XLSX-Supp_Table1-Symbol; Table_1.XLSX-Supp_Table1-Symbol_1
Caption: significant deregulation of at least 2-fold between lactotroph tumors from men and women (Table **S1**)  Genes differentially deregulated between Men and Women lactotroph tumors  Click here for additional data file

Paper: PMC6283894
